Paper: PMC11826927
Gene lists read by software from the paper's tables and supplementary files (Rummagene). Names were converted to human gene symbols, whatever the organism studied; row order is not kept.

Column: v1.xml-Table_2-Gene1
Genes (28): ACVR2B, ANXA2, APEH, AREG, DDI2, DKC1, DOK2, FBXL4, HMGB1, IHH, KCNN4, LPIN1, MPEG1, MTDH, MYOZ2, NRBP1, PAFAH1B1, PCBD1, PEBP4, PIGP, PLAGL1, SFN, SIRT3, SLC2A4, SLC5A10, SSTR5, TGFBR3, TPPP

Column: v1.xml-Table_3-Gene1
Genes (23): ACVR2B, BMI1, CIMIP1, COPS3, EIF3L, EIF4G1, FBXL4, GSTK1, HILPDA, HSPA6, IFITM3, IHH, LHX2, MMGT1, MTDH, NME4, NPY, NTMT2, PLD3, SLC4A4, TG, TNC, WDR37
